Paper: PMC6113333 (part 1 of 2)
Gene lists read by software from the paper's tables and supplementary files (Rummagene). Names were converted to human gene symbols, whatever the organism studied; row order is not kept.

Column: 41598_2018_31192_MOESM9_ESM.xlsx-C15_day2_INNvsC_logFC2-genes
Caption: are related to “primitive streak formation” and “signal transduction” (Fig. 2C and Supplementary Table **4**)  Supplementary Table 4
Genes (1089): PIWIL3, COLEC12, SP100, OVCH2, ZMYND12, OR1B1, GUCY1B1, ECSCR, PPP1R16B, CNTNAP2, EVX1, TRPC7, ETS1, SMOC2, MFAP4, EOMES, NHLRC4, PCDHAC2, CDC42EP5, SERPINE2, C20orf202, EPB42, SPRY4, SLC16A12, ZIC4, APOBEC3B, TNFRSF19, CAV1, CYTL1, ENDOD1, ITGB2, BRDT, CATSPERG, KANK4, KCNJ5, MECOM, CFAP77, ODC1, GSDMA, SHOX2, MMP25, EPHX1, TMC1, CBR3, GJA10, TACR1, PHF24, FLRT1, LRRN1, IGSF10, NANOGNB, GBX1, USH2A, CHST5, SLC4A1, CLXN, PRICKLE2, ACHE, NEUROG1, TES, IFIT2, ADAM12, CD300E, RNASE1, DCLK1, FAM20A, ARHGAP6, OCIAD2, NR3C1, TAS2R8, TESC, KLK5, NPR1, SLC22A15, HOXB6, SKOR2, DGKG, COL5A2, LRG1, SKAP1, GIMAP2, RHBG, LINGO1, ANXA2R, TACR3, RBM20, LEFTY1, EMX2, WNT2B, NR4A2, PDGFRA, NCR1, CCDC85C, GRAMD2A, SLC9A9, DDX43, MEOX1, RGS16, GPR78, CST5, CTSK, SLC22A24, ALOX5, HS6ST2, KCNV1, TP73, ILDR2, RFPL2, DSCAM, AKR1D1, FGF10, NEUROG2, ATP6V1B1, DMRT2, FNDC5, GOLGA6C, HOXA3, SPRY2, ARRB1, DKK1, ST8SIA6, PRKCQ, ADRA1A, RIT2, CDH4, FOXA1, CYP46A1, GRIK2, BCO1, FSTL5, CFAP65, CD8B, FGFR3, VWA2, C11orf87, KCNA7, SP110, ILDR1, GPR37, DAB1, IL1RAPL1, PMP2, GHRL, ARHGAP30, GIMAP6, LRRN3, FAM89A, SMIM43, G0S2, ARHGDIG, PSKH2, GOLGA6A, ERG, GRP, PDLIM3, COL17A1, PLEK2, NDRG4, ARSF, ELK3, GPX2, BHLHE22, SOST, C1QL3, KDR, HSF4, SLC22A2, KCNA5, RAB38, HOXA7, HOXA4, P2RX3, FAM181B, VSTM2B, MESP1, HDC, MUC3A, MKX, EOGT, GSTT2, IL11, SLITRK2, TOR4A, SLC39A8, PTAFR, TNFRSF9, GSC, CDH12, ACP3, CASP10, NTRK3, TMEM151B, CYP4F2, TFAP2E, TFAP2A, PRSS3, TAGLN, NWD1, CST2, AP3B2, EIF4E1B, PRDM16, MICAL2, MMP9, PRKCH, GNAT1, MCOLN3, CEACAM7, COL5A3, BICDL2, AMER2, MUC17, SIX3, EYA2, ATP2B3, MYORG, HTR2C, ASGR1, DMRT1, ADAMTS18, PAMR1, WNT3A, EHD2, MEIS1, PRLR, GPD1, TLX1, PCDH12, NCKAP1L, MUC12, TNIK, SMTNL2, TAS2R7, SOX1, EVPL, DBH, PLXNA4, SLC6A2, RHOH, DRD1, UNC5C, SERPINA1, KCNK9, MPP1, GUCY2C, HHLA1, MDFIC, C5AR1, SRY, COL8A2, NR0B1, CA10, S1PR1, SLIT2, SLC5A9, NRGN, CALR3, LRRN4, LHX1, PCSK2, GLRA3, SMKR1, ABCD2, B3GAT2, LZTS1, FREY1, MADCAM1, SRGAP3, ANO4, RNASE6, PITX2, PPP1R14C, ZIC1, RALYL, ZPLD1, PLEK, ALDH1A2, KIF19, CDH20, DGKI, KCNQ5, LMOD2, EBF1, ARHGEF4, SLITRK5, TMEM74B, CCKBR, ARHGAP10, FOXQ1, TRDN, OR52A1, CDK15, ADCY8, LRRK2, STUM, NDST3, C16orf78, CYP1B1, SHISAL2B, KCNA4, TRIM67, PLA2G4C, TMEM72, CREB5, CSMD1, CDA, POU3F2, DMRT3, ITLN2, OTOA, BOC, DTNA, CD163, VSIG2, FGF8, QPCT, PCDH20, PCDH15, TBX6, SLC36A2, FLRT3, CLDN18, TSHZ3, TBC1D2, GDF15, SLC7A14, KCNE3, IGFBP5, NLRP2, ANKRD55, GAL3ST1, MFAP3L, LHX5, FILIP1, SSTR2, GSTO1, ODAD1, MCF2L, AQP4, ABTB1, SERPINE3, SASH1, BGN, FXYD6, SCD5, GMPR, RGL3, CCDC92, ETS2, PDZRN4, GOLGA6B, DLGAP2, PAX3, GATA4, GDF3, CYSLTR2, NCAM1, DKK4, HOXA5, IL13RA1, PTPRO, VWA3B, KCNJ4, LSP1, SAMD3, PAX6, SLC34A2, TRIM38, P2RY1, SYP, MEIS2, IP6K3, FMOD, COL6A1, FAM131B, KCNH5, KDF1, VWA5A, DNAH8, TSPEAR, STAB2, FGF3, CELSR2, SHE, TINAGL1, LRFN5, ABCB5, ANKRD1, GATA3, PDZK1, LMX1A, GRM4, GREM1, DMBX1, SEMA3E, MSR1, CCDC170, CR2, KISS1R, SLC25A52, SPATA16, TNS4, APOA2, CCDC68, TMC6, RGS7, APC2, NEBL, CNGA4, APBA1, STMND1, NCKAP5, HOXA1, KCNK13, DERL3, KCNH7, TMEM26, KBTBD12, TMEM125, TMEM63A, PRSS1, SLC9C1, SYT4, GABRR1, VIPR2, SDR16C5, GABRA1, RTP3, VCAM1, GPR149, GALNT15, PLSCR4, GLIPR1L1, UNC13A, PHLDA2, VANGL1, DIO3, ADGRF4, TRPC5, PTK6, TM6SF1, OR5P3, ANXA3, SCIMP, GDNF, PLA2G4E, SOX17, FGA, CD79B, TNN, CRHBP, STYK1, SYT10, CDH17, FMN1, MYRIP, RASSF6, MYT1L, USP18, APLNR, TTN, PDGFRL, GLI3, PCSK9, TMEM132B, FGF12, TSHZ1, FGF4, ESRRB, OR8D4, RAPGEF3, IFIT3, CRB2, BOD1L2, GCNT3, CX3CL1, HHEX, TTC39B, BMP2, MYF5, PCDH10, LIPH, ST8SIA1, FOXC1, CHMP4C, TCP11X2, CLDN7, HOXB9, CMKLR1, RASL10B, TNS2, CHST2, DRAXIN, LAMC3, APOA1, SCN1A, GFRA3, AHRR, PDYN, MAPK10, CLEC1A, FGF17, ERAP2, SLC46A3, NRXN3, SHANK1, STEAP1, ALOXE3, HTR1E, ASXL3, IL2RB, GFI1, HOXB8, OPCML, FRY, MINAR2, HOPX, NPM2, MUSTN1, LRP2, GABRP, SEMA6D, CASQ2, SH2D3A, MYO18A, POF1B, SOX2, KCNS1, PHYHIPL, ALX4, VGF, PROC, PTCH1, SH3RF3, RUMY4, TMEM200B, CDH9, ALB, HOXB1, RAB40B, ACSM3, SEZ6L, CD200, NTN1, DOCK10, P2RX2, KLHL41, CLVS1, RHOV, KLK6, PDE2A, MC4R, CLCF1, CCIN, MRC1, DRC7, CRIPTO3, HOXB4, GP1BA, ATP2B2, CRLF1, SELL, L1TD1, DCLK2, RPL36A-HNRNPH2, NPAP1, MAGEB17, ARHGAP24, ETV4, PRND, RASGRP3, CCDC3, SFN, LRRTM1, FOXA2, LYL1, CFAP47, ADAM19, DHCR24, L3MBTL4, SCML4, NANOG, FBP2, EGF, FOXJ1, MYCT1, MGAT4C, CTXN3, SLC16A5, EFCAB12, SKAP2, HOXA2, HOXC4, NPY, LRRC8C, METRN, ADGRG2, CDHR1, TBXT, IFITM1, TENM1, UBE2NL, FOXF2, SHISA8, DHRS3, ABCC8, TMEM59L, PHLDA1, DNER, COL21A1, CDH6, CCDC178, MOBP, MMP24, SP8, BRINP3, DPYSL5, KLK13, ALKAL2, ZFHX3, PLAAT4, PIK3AP1, CEBPE, MYL11, ELOVL3, TIMP4, RYR2, ARL4C, CALCA, IL37, IL23A, TSHZ2, IL17REL, CALCR, SPATA31A6, SLC10A2, LRFN2, PLAU, EPHA6, HAS2, FRMD3, SPHKAP, SYNDIG1, TFPI2, MTNR1A, KLRF1, SPTA1, RCSD1, SH3TC1, TGFA, SMARCA2, MMP23B, IFNE, HOXB3, SLC1A2, PDGFB, OSMR, NRG1, IL33, DYSF, THBD, TMEM132C, DES, LRRC3B, CRIPTO, CER1, APOBEC3G, RXFP3, BHMT, NTRK2, ZNF600, DEFA6, WT1, ST8SIA4, SLC39A5, DDIT4L, SST, SLC5A4, GAL, SCUBE3, EML1, CLIC6, GPR39, MDGA2, CLDN2, TMEM154, GLRA1, WSCD2, CPA6, ITGA3, SYT17, MNX1, THSD7B, LHB, NXPH1, TRIB3, FAM167A, TMEM176A, SYTL5, FGF20, ZNF683, TGFB1, ARHGAP40, APOL3, PINK1, GK3, NOG, CRYBB1, GLIPR2, TMEM176B, PROX1, NODAL, DPF3, JAKMIP1, RIGI, INHA, NETO1, OR5P2, P3H2, ZNF804B, SV2B, FEZF2, NRIP3, MAGEB1, SLC14A2, C7orf57, ARHGEF15, CHGA, CD38, TLE2, CHRNA2, RBP5, SLC30A4, CHGB, LRRC2, SACK1F, ABCA1, IL18R1, FGF9, GDF7, FGD5, HTR1B, RGS8, FAM241B, EMID1, ERVH48-1, SCUBE2, PTPRN2, ETV5, XKR7, KCNB2, CCDC141, LAMC2, CRYGD, SLC38A3, SHISA6, ACSM1, ITGA11, MORN5, DACH1, ADAMTS5, HOXB5, OC90, RARB, ZP2, PKNOX2, DMRTA1, EDAR, ARID3C, GJD2, A2ML1, CHRNA1, NHLH1, AVPR2, PRDM12, LGI1, POMC, DAW1, NTS, CRACDL, CYP4A22, TNFSF18, S100A11, AGPAT3, HES7, HGF, EGFLAM, VARS2, RHBDF1, DUSP8, CD48, CRTAM, SPIB, SLC25A30, HCRTR2, GNA14, RHBDL3, GOLGA6L4, ZFPM2, BSND, FSHR, FHOD3, KRT20, DSCAML1, REEP1, OSR1, HHIPL2, PXDNL, UNC5A, APELA, RIPOR1, SAMD4A, LRRC10B, TRPM2, STEAP2, SNTG1, OR51Q1, SLC22A11, KCNH8, CEACAM1, MYC, CDKN2A, TRHDE, LGR5, WNT3, SNPH, CSDC2, FOXF1, PTGER4, ZNF816-ZNF321P, DLX5, DIO2, FSD2, DNASE1L3, HOXB2, OR10X1, ALDH3B1, CAV2, CDC50B, HOXD3, SKIDA1, CD247, LYPD1, COL9A1, CD70, TBX22, PMEPA1, SLC15A3, BCL2L14, SERPINI2, IL33R, FOXN4, ZNF385D, AHSG, RFX4, DCN, HIVEP3, SLC6A17, MYF6, TMEM52B, C11orf96, MS4A14, MAP1LC3C, ARHGEF28, LAD1, OVOL1, PCDH8, LCP1, C1orf210, HBEGF, CLDN23, CHRND, PRTG, IRX3, GREB1L, KCNG1, HTR1D, PLCXD3, CDH7, FCRLB, PTPRQ, LRRN2, LRRTM3, C22orf42, HOXD1, SCN3A, IPCEF1, CERKL, IL31RA, SFRP4, ADAMTS15, MYO1F, SOX3, GIPR, DISC1, ENTREP1, TREML2, RGMA, ASB5, COL6A2, SERPINB9, DPEP1, RSPO3, PTGR3, LAMP5, RUNX1, EYA4, IL17RD, IRF2BPL, DSEL, PADI2, TBX3, CSF3R, ARL4D, BDKRB2, FGFR2, TBX1, GRAP2, ALCAM, NUTM2D, IGSF22, NTN3, LMO7, POSTN, HOXD4, DUOXA1, ANGPT2, IL6, CCDC85A, FRMPD3, KIRREL3, PLEKHN1, NDNF, PRSS23, PRSS22, KIFC3, LPAR6, CD86, TM4SF1, GALNT9, ISLR, S1PR3, CSMD3, TMC8, CST1, CYP3A5, ZNF831, SLC25A45, NPFFR2, OTX2, OSCAR, LDLRAD4, WNT9B, GALNTL6, CA4, PMAIP1, OR5H6, MYBPC3, GCNT4, FLT3, MSGN1, OLIG3, KCNJ3, PTGS2, CYP2J2, GIMAP5, PGA5, ALS2CL, GJA4, RBM47, SCML1, FOXL1, PTPRH, LUZP2, CD1D, LRRC31, TNS3, SMAD9, B3GNT7, CASP8, NXPH2, LCK, SAXO1, RAB17, ZFYVE28, PAH, KIAA2012, CHL1, ARHGAP15, CXCL14, GABRB1, FGB, SAMSN1, LRIG1, POTEC, ICAM4, PLPPR4, IL15RA, SEMG1, RNF133, SULF1, GPR83, KCNJ6, KCNK17, SNAI1, KCNJ2, NPY2R, SEMA3C, ITPRID1, LPL, IGFBP4, TANC1, FFAR4, GRPR, SLC17A7, BDKRB1, HNF1A, DUSP5, AMHR2, MIXL1, CFAP45, SHH, DGAT2, ISLR2, PAX9, DCBLD1, ABCG2, GATA6, DNAH17, PPP1R1B, LOXHD1, GMFG, TNFRSF8, FOXL2NB, ZAP70, UNC93A, SLC25A48, SLC35G2, SLC30A8, CYP26A1, TMEM89, ABHD12B, REPS2, GABBR2, SYNE3, C4orf51, FAM162B, CHST9, RXFP1, SLC35D3, GADD45B, LHCGR, OR5I1, DLL3, LRP10, ADCY2, HNF1B, SLC46A1, NRCAM, APCDD1L, TMC5, SYBU, ITGAX, PDZD2, HOXB7, SP140, STK32A, TIAM2, HPGD, EDN3, GFRA1, CARD10, INSYN2B, SLC22A3, MEIS3, TARP, CD177, SLC8A3, SRMS, THBS2, RIN2, S100Z, CORO2A, PADI1, PRDM8, IL6R, NKX6-2, IGFBP6, ALOX15

Column: 41598_2018_31192_MOESM9_ESM.xlsx-H1_day2_INNvsC_logFC2-genes
Caption: are related to “primitive streak formation” and “signal transduction” (Fig. 2C and Supplementary Table **4**)  Supplementary Table 4
Genes (1535): LRRTM3, LRP2, ETV5, TM4SF18, MYH11, SOX1, GPR83, STOML3, NRG1, CRYBA1, KRT20, LAMP5, MARVELD3, ANO3, SLC16A5, BMI1, VWA2, LRRK2, PDE6G, GOLGA6A, VWA5B1, PHACTR3, KCNQ5, EOGT, TMEM59L, FOXP2, PTGS2, SAMSN1, CHRNA4, EYA2, CDH7, CFAP92, ATP8B3, SCUBE2, ATP5MGL, ZNF831, ARHGAP20, PRSS12, CCDC178, PAPLN, GALNT3, ASGR1, IL10, CA2, NHLRC1, TBX3, SORBS2, HOXB6, CTXN3, ILDR2, SEZ6, SLC4A8, ICAM4, ITPRID1, CASP8, SPAG4, ETS1, ASB14, SRCIN1, UNC5C, HSPB8, MIXL1, ANXA2R, FOXQ1, PDK1, GPR37L1, PCDH15, PLIN5, C11orf87, SEMA3E, IL23A, RFX8, SLC39A1, WNT3A, TRPA1, PDGFRL, PROCR, PRND, JAKMIP1, CDH17, LRIG1, SLC22A15, KIF19, RAPGEF3, DACH1, ARHGEF35, NAP1L5, LGALS3, LRRN4, BAMBI, GPR139, NTN3, CACNA1I, EGF, ABCG2, GMPR, PTCH1, RFX4, TNFRSF19, GDF3, FER1L6, SERPINB5, TLE2, RALYL, NTRK2, REPS2, KIF5A, APOL3, GLRA1, GALNT18, FABP5, SUSD2, PRMT8, TBX6, SLC22A2, MYADML2, MYL3, CORO2A, GIMAP2, RUNX1, TACR1, CRACDL, ARL4C, UNC13A, GSDMA, WFDC2, CAPN13, BGN, PRKCQ, BOC, RHBDF1, ARHGEF17, TMEM200B, KCNV1, S100A14, EVX1, LEFTY2, C5AR1, ACSL6, RGMA, CEACAM1, RAB38, WDR93, HDC, SLC34A2, TMEM144, C16orf54, H2BC1, OR2L13, BCL11A, FBLIM1, CDH20, TINAGL1, EMID1, FBXO40, SLC15A3, SLC22A3, SP6, TENM1, DAB1, GRIN2A, CNKSR3, ISLR2, DIRAS2, GIMAP5, TRIM63, TMEM154, BFSP1, MCC, ADGRF4, ITGB8, LMOD3, GABRP, NRXN3, CACNG5, ENTREP1, ACOXL, CSMD1, SCD5, C1orf146, VAT1L, RAB17, PITX2, COL5A2, RPS6KA5, SEMA5B, WSCD2, TMC6, ACSM3, H2BC26, GPR183, POTEJ, DLL1, REM2, CHRND, ZNF365, NR4A2, SLC2A14, RASGRF1, C2orf72, PLA2G12B, CRIPTO3, VSNL1, SLC22A11, TFPI2, ALOX5, IQSEC3, CALN1, DMTN, KIAA0040, ESRRG, ADAMTS15, NEBL, GATM, ECM2, ZNF836, GDPD2, CAPN14, ZC3H12D, ERVMER34-1, PAX3, ABCC8, CTSS, OR5P3, SLC6A13, ARRB1, BRINP3, NKAIN4, ANKRD53, DLC1, COL25A1, PRDM9, HAS3, TMEM26, B3GNT7, MADCAM1, ANKRD1, KCNJ12, ZNF385B, SCG3, FAM110A, SRARP, PTPN6, SERPINB9, PCDH7, PRLR, FGF8, VWA3B, NLGN3, CCNO, ARC, SYNDIG1, CHL1, CMKLR1, XIRP2, PLAAT1, TNFRSF9, TNNT2, GAD1, SLC12A4, IRF6, ARID3C, CLDN23, ATOH8, ADAMTS1, PCDH19, TICAM1, LRRN2, ALOX15B, TFEB, CAV1, ARHGAP40, CR2, CA4, SYPL2, HOXD1, TNNI1, FGF9, DNAH17, GAB3, PTPN7, APOBEC3G, ABTB1, AGT, PGA5, OPCML, TNFRSF8, EBF1, CD177, TTC39B, SEMA3A, AQP7, SH3TC1, OPRK1, ITGA3, PCDH11Y, C1orf210, FTCD, DRAXIN, S100Z, ECEL1, LMO7, RASSF9, TNFSF15, HEY2, GAS2L2, TMC1, SASH1, CCDC141, MORC4, SGMS2, PRSS1, PNCK, ITLN2, PAX9, ADAMTS16, IL33R, SYNE4, BDNF, KCNK13, METRN, NRP1, ALG1L2, ALOXE3, FNDC11, TFAP2A, ARHGEF5, HAND1, BICDL2, TRIM2, FAIM2, DBH, ARHGEF28, ITGAM, ETS2, HNF1B, C1orf21, CDA, FAM186A, STAB2, MYBPC3, CCL22, GPR149, KLHL41, MACC1, BACH2, SERPINA1, TRPM2, FRMPD2, C21orf140, PODXL, MESP1, RBM47, CHGA, GRAMD2A, ALS2CL, FILIP1, HAS2, A2ML1, DGKI, PAX6, ARID5A, KCNJ5, OR4D5, LIPG, SPATA16, SH2D3A, SPR, PMAIP1, DNAH11, RGS7, CXXC4, ASXL3, TJP3, KCNK1, ACP3, CD38, UNC93A, PLN, CCDC3, ARHGAP10, ABCC12, RGS11, NCKAP5, RHBDL3, ZNF385D, QNG1, IGFN1, FAM181B, P4HA1, GIMAP6, PTPRT, FNDC5, PLAC1, OR8D4, FXYD6, VAX2, MPP4, CX3CL1, TNS3, MMP23B, CTNNA3, SPSB4, FRRS1L, FRMD3, GLIPR1L1, AKAIN1, FHOD3, SORCS1, HCK, LIFR, TRPV4, SLC9A2, ARHGEF15, ABLIM3, POTEC, BCAS1, CTAGE4, GLRA3, KDF1, CYP1B1, HRK, AQP4, PPFIA4, PDZRN4, MAP1LC3C, RNASE1, ZPLD1, SOX17, CKMT2, FOXI3, PLOD2, SPDYA, LRRC15, TTC29, AP1M2, IL11, CHST2, PLEKHA6, TRIM38, GABBR2, MATN4, CEND1, BCL6B, ARHGEF4, TAS2R41, PPP1R42, VXN, CHST4, FZD2, FMN1, CST6, CDH6, DHCR24, SPOCK2, CFAP45, IFI16, DMRT3, DLL3, NHLH1, LEFTY1, PHF24, TMEM63C, RARRES1, DPYSL5, GPR162, MEIS2, BNIP3, MESP2, ABO, CCDC68, IPCEF1, HOXD4, FGFBP1, PIK3AP1, LDLRAD4, B3GNT6, FGFR2, LRRC3B, VCAM1, ELK3, CIMIP5, SLC36A2, DIO3, RASSF2, CD72, TMEM102, SP8, C7orf57, OC90, POU5F1, ZNF648, TMEM63A, CYTL1, LGR5, ACP5, GRIN3A, CCDC85A, PSKH2, DKK1, ARHGAP15, SERP2, C16orf78, TBC1D26, AK4, CCDC196, TES, F12, NPR1, GABRB2, OAS2, ZFPM2, INHA, ENC1, GALNT5, ITGB5, CFAP184, LAMA4, OLIG3, HSPB7, LRRC17, KCNK10, CRTAM, SLC5A9, MDFIC, MYCT1, HERC6, PAG1, NNMT, NAV2, SMIM24, FLRT3, SERPINE2, ZIM2, FLRT1, GDNF, GSTT2, CCDC175, TRPC7, MEIS1, AMHR2, APOOL, GRPR, NPPA, HAO2, SRD5A2, TMC5, EDAR, WNT8B, ODAD1, ENPP1, LMO3, DISC1, CORO6, L1TD1, FAM110D, ASCL2, HRH3, SOX3, PROK2, RUNX3, TACR3, NANOG, PRSS56, FOSL1, SPP1, CPSF4L, CACNA1E, EGLN2, SLC24A5, STEAP1, TGFA, TNS4, SDK2, HTR2C, CD48, NTRK3, RGS8, KCNJ2, SIX1, LRRC4C, EPHB1, CER1, RNF207, LZTS1, CAPS2, MAFF, ERG, SCN1A, LGI1, DHCR7, SIGLEC15, RIT2, ZAR1L, MPPED2, ECRG4, TECRL, XKR7, RAB36, PDZD2, PTGR3, DGKG, SLC39A8, HHEX, LRRC2, LGALS1, RBM20, FIBIN, PRR15L, MAPRE3, DRC5, CERKL, CCL2, MYRFL, DNER, INSL3, CBR1, MOV10L1, COL6A1, DGCR6, CBX7, DEF6, SV2C, OR2B6, TENM2, CD164L2, CD160, DMRT2, KRTAP13-4, CIB4, HTR1D, KLHDC7A, MYORG, IL18R1, CKM, LONRF2, PAX2, MYOZ2, ABCA4, PPP1R3A, SPRY4, TESC, LRRC31, ATP8A2, TSLP, NKX2-5, PROX1, ABLIM1, MCF2L, ACSS1, WNT9B, COL6A6, CRLF1, DHRS3, BARX1, DLL4, BOD1L2, EVPL, CSRP3, CCN2, OTX2, SUSD4, ABCA1, GSC, PKDCC, SDR16C5, CALHM1, NAPSA, NUTM2G, ARL4A, PCSK1, PHLDA2, FCER2, CDH11, CXCL14, FSHR, VSTM2B, TCF24, NHLH2, ANKRD30B, GPR39, ADAMTS18, GADD45B, NFIX, PHLDA1, MAP4K1, CFTR, SLC44A3, MTTP, B3GNT4, CELSR1, MMP15, GLRB, ABHD12B, CRYGB, FOXO6, ACSS3, ADCY2, PAMR1, SLC17A7, ME3, RARB, CARD10, GATA4, PTGER2, NECAB1, OR5P2, NDP, SAMD3, SLC1A2, GABRA3, CDH1, PCDH10, RTL4, DLGAP2, UBE2QL1, CD8A, SHISA6, PMEPA1, ERAP2, COL6A2, TRPM8, FIGNL2, TSPAN7, GATA6, SPATA12, MYO1F, CSGALNACT1, MYBPC1, SCARF2, TP73, SPMIP8, SYT1, SFN, AP3B2, ST8SIA4, NFE2L3, PTPRN2, AFF3, ALX4, LIMA1, FAM167A, SECTM1, BMF, ZIC4, MOBP, CD27, TAL1, S1PR3, CAMKV, RFPL2, ATP6V1B1, CCN4, LCK, SOX14, PHOSPHO1, CD6, SLC16A12, DCLK2, PYCARD, DTX4, LHX1, PRSS3, NTF3, ST8SIA6, IL6, TRHDE, NCR1, TTC36, EFNA1, SLIT2, SST, S1PR1, DRC1, ADCY8, HSD17B7, POTEF, APOBEC2, CD52, NTS, CD163, SLCO2A1, SEMA3F, PPP1R1B, RAP2B, CRYBB1, RAB26, MAGI2, SULT1C3, LINGO1, MDGA2, GFRA1, COL15A1, SRGAP3, GLI3, MAML2, FGF4, LRRTM1, BRDT, TIAM2, IL13RA1, SLC3A1, FREM3, ELF3, BCO1, PDGFRA, SLC2A3, SYP, GPR37, LOXHD1, PTGER4, FAM221B, SPDYE5, IGF1, ST3GAL1, APCDD1L, ARSI, CDH23, SLC5A4, LDLR, FRY, HOXA3, EPHA3, C5orf63, POU3F2, ERMN, ACHE, PMP2, FEZ1, DUSP10, CHRNB4, PGM5, CYGB, SLC26A9, EDN3, SYTL5, FGF10, EOMES, NMBR, PLAU, RGL3, CCDC170, PDE4C, PRKCH, SOST, BDKRB2, FGF19, MAP1A, SEMA6D, MTCL3, ALDH1A3, PDGFB, EYA4, SLC6A2, MRC1, HOXC4, IP6K3, FMC1-LUC7L2, THBS2, AHSP, TRPC3, NRGN, RASGEF1C, ACTA2, DTWD2, SHISA2, SLC6A14, PFKP, NETO1, GRIA3, CTAGE15, RAC2, SLC12A1, SHOX2, CD9, LIPC, SLC23A1, CTSC, RNF208, TAGLN, HGF, HFE, BCHE, COL8A2, KLRB1, SMTNL2, GATA5, ADRA1A, IGSF10, APLNR, FEZF2, HK1, SNAI2, GRHL2, PDE5A, LPL, PCDHAC2, MYH6, P2RX3, HOXA13, NDRG4, CPNE4, SLITRK2, LDHA, FAM163B, EML1, IGFBP5, WNT5B, CDC42EP4, SACK1F, GPR153, PROK1, GLI2, SCN4A, TPPP3, KLF5, C20orf202, CLEC3A, KCNJ6, GPHA2, CDH12, TMEM255B, SCHIP1, ALDH1L1, MDGA1, MYL7, PITPNM3, ABCA13, OTOA, CNTNAP2, PLVAP, ANKRD55, JAKMIP3, P3H2, TMEM72, SOBP, PGAM2, FGD5, MNX1, PDZK1, SYT4, SCN4B, MSRB3, GRIK3, EXOC3L4, OSR1, TNIK, CDH3, TMEM52B, POTEM, UAP1L1, ALDH1A2, CMKLR2, CAV2, COPZ2, RSPO3, CD8B, MFAP4, NPAP1, APOBEC3B, STOX1, MME, TMPRSS11E, SFRP1, OMG, HES7, MAP2, PVRIG, GNA14, KIAA2012, DMRT1, TREML2, LRRN1, PKD2L2, PSD2, CRIPTO, KHK, C18orf63, WNT3, ZNF804A, IL2RB, NAALAD2, TDRD10, VAMP8, HOXB8, PRKCB, NKX6-2, IL33, COLEC12, C12orf56, TG, MMP14, GJA5, EPHX1, HCAR1, PTPRO, IL17D, NR2F1, FGF3, LMO2, ALKAL2, FMO3, HOXD3, HVCN1, P2RY14, THRB, GCNT4, SOX2, NUTM2D, MB, OVOL2, LMOD2, BCL3, APCDD1, PPP1R14C, WNT2B, PRSS23, PLA1A, CST1, UNC13C, PRICKLE2, LPAR6, CLDN7, SLAMF1, CD79B, SSTR2, SCN3A, MYH2, UGT2B11, LHFPL6, GPR82, PCDH8, SERTM2, VIL1, GREB1L, ALDH1A1, IFI27, KRTAP12-1, DYNAP, CPNE5, RASGRP1, SCUBE3, PLA2G2A, SLC46A1, CCDC92, DOCK10, NCALD, NRCAM, ITPR3, MCOLN2, LCTL, TTBK1, SLC10A2, PROC, FLT3, ZNF804B, TDRD1, ADAM11, RIN2, NRIP3, CD300E, LAD1, EVA1B, IFITM3, FAM131B, HTR7, CATSPERG, CPT1A, KAZN, C2orf80, C4orf51, IZUMO4, HLA-DQB1, ADAMTS5, DIO2, ISLR, KCNC1, ANGPT2, KRTDAP, PLPPR1, SEC14L5, IFITM1, PNPLA5, RNASE6, USP18, BHLHE22, SNAI1, C2CD4A, BACE2, GBE1, MYH7, ETV1, RYR3, APC2, ECSCR, FAM43A, UQCRHL, EGFLAM, MXRA5, KYNU, NLRP2, NODAL, CABP1, TSHZ1, MTUS2, PLK2, TRH, BHMT, CASP10, ZFHX3, LYPD1, IGFBP4, OR52A1, OR6S1, ALPK1, GUCY2C, FGFR3, PLEK2, APELA, PTCHD1, IFNE, OVOL1, SPRY2, KIF25, LRRC8E, CLDN11, ATP9A, WNT5A, SKIDA1, MAGEB17, ARHGAP9, RASL10B, RORC, TMC8, PLEKHG1, ARHGAP29, SEMG1, CH25H, TNFRSF21, SYCE1L, PATE2, NPY2R, EGFL6, PXN, CD300A, KCNB2, PECAM1, SLC6A12, TNS2, KCNK17, HHIPL2, PCDHB8, OSMR, KDM7A, ITLN1, CDC50B, GPR171, SLC35D3, SMIM43, C6orf118, RHOV, OCM, WSCD1, HHLA1, TNN, GBA3, CLVS1, RAB20, H1-6, PRSS54, NPY, CCDC85C, LPIN1, ETV4, KCNH7, THSD4, CALCR, IRX1, SYT9, THBD, LAMC2, OR5H2, EPHA6, TRADD, KLK13, ARSF, HPSE, SPATA4, KDR, CXCL3, DMRTA1, IFIT2, COL9A1, INSIG1, EFCC1, FOXF1, SLC7A14, PLSCR4, SACS, ACSM6, COL1A2, CYRIA, PRODH, PCSK9, FGF17, SRMS, SIGLEC10, ZAP70, MSGN1, PTGER3, ANXA3, CD1D, GAL, MAEL, HOXB9, MUC3A, TGFB1I1, GNB4, VWA5A, SOX21, PFKFB4, HES3, TMC4, CBR3, OMD, NPTX1, SP9, ASB9, KIFC3, DTNA, MECOM, CST2, KCNJ3, SYT17, SHE, CPA6, MEGF11, SLC9C1, SLC46A3, BHLHE40, LRFN2, COX4I2, AGPAT3, FAM228A, SKOR1, DKK4, MEIS3, CCIN, NEUROG2, ZBTB16, TBX18, LHCGR, CHMP4C, MYL2, LRRC19, CALHM5, ADAM12, VSTM2A, LIPH, LAYN, RIGI, CLIC6, RIPOR3, ICAM5, KCNH5, DUOX2, LAMC3, MEPE, HAPLN1, TMIGD2, CDCP1, TAS2R60, RASEF, KLK1, TGFB1, KIAA0408, EXOC3L2, RTP1, CDHR1, ACTRT1, BHLHE41, GIPC2, MEOX1, JAML, SKAP1, GPRC6A, SULF1, PLA2G5, PPP1R3B, INSYN2B, GABRA1, WFDC3, MINAR2, PAX5, RAMP3, DUSP8, ASB5, LHX4, SLC8A3, CLDN2, MMP25, RIMKLA, DRGX, MASP2, DCLK1, HOXA2, SPIB, C6orf141, KCNA4, LAMP3, LGALS12, GRIK2, PTGFR, SORCS2, HLX, ADRA2C, DUSP5, NHSL2, ADTRP, SLC1A1, BMP2, CTSK, GPR158, MAMLD1, SCML4, DRD1, NMNAT2, OR13A1, KCNG1, CCK, BAAT, PLA2G3, DLEU7, MN1, CR1, PCED1B, STAC2, NTN1, CHRNA1, GRAP2, IL1RAPL2, PKNOX2, LRFN5, IL6R, FMOD, KCNJ13, CD44, NPTXR, NR3C1, RBP2, GRP, TRPC5, PRDM12, POMC, CA12, FGA, PDE2A, KY, HCRTR2, LRP10, MT1X, FKBP14, APOA1, GATA2, C11orf96, ITGB2, CCKBR, KCNQ4, PLXNC1, TBX22, TOR4A, OR5I1, DLK1, GNAL, MYRIP, RHBG, ZFP36, ALCAM, NDRG1, TOMM20L, AMIGO2, GLIPR1, CSF3R, CNRIP1, HSPB3, UTF1, PLD5, GBX1, SOX5, EPHA1, PLCXD3, CALB1, NDST3, SLITRK5, MLKL, STK32A, AFAP1L1, ARL4D, CD200, TTLL6, TPPP, SLC16A3, MMP9, HOXB7, SMOC2, TRDN, ANPEP, CNTN2, USH2A, GSTO1, SLC6A15, VWA5B2, RYR2, PRR16, OR52A5, CPM, RASGRP3, TMEFF2, POF1B, ODC1, TPH2, NPFFR2, FOXA1, SCUBE1, ABCB5, SMOC1, TRIM58, LIPK, KRTAP12-2, LRRC8C, CHST9, TMEM54, FOXC1, AMER2, FIGN, FAM178B, GCNT3, SAMD4A, NCAM1, MITF, CELSR2, ATP2B2, CAMK2N1, GRM4, LRG1, OSCAR, NR0B1, SLC30A4, ZAN, ADAMTSL1, MLIP, TPST2, RHOH, MMP11, KCNK12, TBC1D2, TSPEAR, CLEC14A, DSEL, SLC39A5, INHBB, VANGL1, OR14A16, SLC7A9, ARRDC2, CRB2, FGF20, OVCH2, NXPH2, UTS2, ZNF600, IL1RAPL1, STK32B, KIF26B, SHISAL2B, LRRC3, FOXA2, CIMAP1B, ZNF560, WSB2, BDKRB1, DLX5, TNFAIP6, ZNF683, QPCT, ST8SIA1, PKDREJ, FAM89A, NLRP7, CFAP91, PPP1R16B, SEZ6L, TMEM132B, SYT10, DCBLD1, RIPOR1, TMEM74B, SCNN1A, CYP26A1, ST14, TIGD3, DPEP1, CBX4, IGSF11, TSHZ2, RPL36A-HNRNPH2, SYTL4, OR5H6, KCNH8, MGAT4C, KCNA5, MMEL1, SLC6A17, GLIS1, ERVH48-1, IL17RD, KLB, SEMA3C, TESPA1, TBXT, DISP2, GALNT14, STEAP2, HSPA4L, ITGA2, PREX1, NEK5, CCDC74B, PRDM8, SCT, ZIC1, GPR34, SCML1, FSTL5, LBH
